Paper: PMC4451137
Source: Rummagene, which extracts columns of genes from supplementary tables. Genes are given as human symbols even where the study used another organism, and not in the table's order.

Column: supp_jem.20141130_JEM_20141130_TableS2.xlsx-Sheet1-Unnamed_4
Caption: Supplemental Material
Genes (34): KIF23, HOXD8, TIPIN, PPP1R15B, RNF31, CDHR2, OBSCN, GORASP2, SCN9A, LCMT2, CLPX, ARAP2, SLC24A1, DHX37, KCNK16, IGDCC3, NIN, LIPC, CR2, APH1B, OSBPL2, DHRS9, ZSWIM2, IPO4, EVC2, VSTM5, ATP10D, STAT4, JPH4, RGL1, ELOVL4, RNASE3, MMP17, SEC23B
